Paper: PMC3039653
Gene lists read by software from the paper's tables and supplementary files (Rummagene). Names were converted to human gene symbols, whatever the organism studied; row order is not kept.

Column: pone.0016916.s001.doc-0-Gene_Symbol
Caption: and **Table S1**  Fold change (FC) of selected genes in ZIC1 transfecants were detected by cDNA microarray and qRT-PCR. Fold change (FC): ZIC1 versus control vector.(DOC)  Click here for additional data file
Genes (8): LAMB2, RPA4, LAMB3, PNMA2, IGFBP3, GADD45B, CCNA2, TACSTD2
